Paper: PMC12380619 (part 1 of 3)
Gene lists read by software from the paper's tables and supplementary files (Rummagene). Names were converted to human gene symbols, whatever the organism studied; row order is not kept.

Column: 41375_2025_2667_MOESM2_ESM.xlsx-Table_S5-Unnamed_4
Genes (444): ABCD4, ABCG1, ACLY, ACTR10, ADAM10, ADIPOR1, AFMID, AGAP2, AHR, AKR1A1, AMBRA1, AMDHD2, ANAPC11, ANKRD44, ANXA11, AP1G2, AP2S1, AREL1, ARFGEF2, ARHGAP15, ARHGEF6, ATAD3A, ATF5, ATOSA, ATP5F1C, ATP5MG, ATPAF2, ATRX, BACH2, BANF1, BANP, BCLAF1, BCR, BFAR, BOLA2B, BORCS8-MEF2B, BRD4, BRD8, BRI3, BSG, BUD23, C19orf53, C2CD3, CALM3, CAMKK2, CANT1, CAPZA2, CAPZB, CARHSP1, CBFB, CCDC90B, CCM2, CCND3, CCNI, CCNL2, CD151, CD24, CD69, CD99, CDC25B, CDC45, CDCA3, CDKN3, CHCHD5, CHMP4A, CIAO1, CLECL1, CLTA, CLU, COG7, COP1, COPE, COX14, COX7C, CPNE1, CRELD2, CSE1L, CSNK1E, CTBP1, CTSK, CTSZ, CUX1, CWC25, CYC1, DBNDD2, DCUN1D1, DDA1, DEF8, DGUOK, DHTKD1, DIDO1, DLGAP4, DLST, DNAJB6, DNAJC15, DNAJC7, DNTTIP1, DOCK11, DPH1, DPYD, DRAM2, DTX2, DYRK1A, EARS2, EEIG1, EFTUD2, EIF1AD, EIF4B, ELF1, ELL3, ENTREP3, EOLA2, EXOC7, FAM185A, FAM50A, FCHSD2, FCRL2, FCRL3, FLOT1, FLOT2, FOXM1, FUNDC2, GCH1, GINS1, GLYR1, GMFG, GPHRA, GPNMB, GPS2, GPSM3, GPX1, GRAMD1A, GTF2H5, HCCS, HDAC7, HLA-DPB1, HM13, HMGA1, HNRNPA1, HNRNPK, HNRNPUL1, HOOK3, ICAM2, IFNGR2, IFT25, IL32, IMPDH1, ING4, INIP, INPP5B, INSIG1, INTS11, INTS15, INTS4, IP6K2, IQCB1, IQSEC1, ITGB1BP1, IZUMO4, KAT2A, KATNA1, KCTD10, KDM4B, KIF3B, KLHDC2, KLHL22, KRABD5, LAMP1, LAT, LCOR, LPAR5, LSM12, LTBP3, LUC7L3, MANBAL, MAP4, MARK4, MAZ, MCAM, MCM5, MCRIP1, MCRS1, MDC1, MEA1, MEN1, METTL26, METTL9, MFNG, MIDEAS, MIGA2, MINPP1, MLST8, MOB1A, MORF4L2, MRNIP, MRPL13, MRPL15, MRPL2, MRPS11, MRPS17, MRPS18A, MRPS18B, MS4A1, MS4A4E, MS4A6A, MSH6, MTDH, MX2, NADK, NAGK, NANS, NCF1, NCKIPSD, NDUFA12, NDUFA6, NDUFB10, NDUFB5, NELFA, NFYC, NIPA2, NIPSNAP2, NME2, NOB1, NOC2L, NOP56, NPIPB2, NPIPB4, NR2C1, NRDC, NSL1, NTAN1, NUDT2, NUP188, NUP50, NUP54, NUP88, NXF1, ODF2L, OSGEP, OXA1L, P4HA1, PALD1, PAM16, PANK2, PANK4, PARP11, PARVG, PAXBP1, PAXX, PCBP2, PCGF5, PCIF1, PCSK7, PDAP1, PDCD4, PDCD6, PDIK1L, PDPK1, PFDN2, PFDN5, PFKL, PGGHG, PHF14, PI4KA, PI4KB, PIGP, PITHD1, PITPNM1, PLCG1, PLOD1, PNISR, POGZ, POLD4, POLE, POLR1H, POLR3E, POLR3GL, POP5, PPAN, PPIB, PPIE, PPIL3, PPP1R14B, PPP1R2, PPP1R37, PPP2R2D, PPP3CC, PPP4C, PPRC1, PQBP1, PRKAG1, PRKCSH, PRMT2, PRMT5, PRMT7, PRR12, PSMB9, PSMC4, PSME3IP1, PSMF1, PSPH, PTEN, PTP4A2, PTPA, PTPN1, PTPN9, PTPRA, PVRIG, PYGB, PYM1, R3HDM2, RAB13, RAC1, RAD51, RARS2, RASGRF1, RBBP4, RBCK1, RBM26, RBM3, RBM39, RCHY1, RFC1, RGL2, RHBDD2, RNF115, RNGTT, RPAIN, RPL14, RRN3, S100A4, SAT1, SCAF11, SCAMP3, SCAP, SCIMP, SDR39U1, SEC23IP, SEC24C, SECTM1, SERPINF1, SETD3, SETDB2, SFPQ, SIN3A, SIRAL2, SLC25A42, SLC35B1, SLC67A1, SLC7A6, SLC9A8, SMARCA4, SMG5, SMIM29, SNAP29, SNF8, SNRPG, SPATA33, SPEN, SPG21, SPHK2, SPIB, SRCAP, SREBF1, SRRT, SRSF2, SSBP1, SSBP4, STARD3NL, STAT1, STK17A, STRADA, STXBP2, SUN1, SYNE2, SYNGR2, TATDN1, TEFM, TEX10, TFEB, TFRC, THRAP3, THTPA, TIMM23, TM9SF4, TMEM141, TMEM176A, TMEM176B, TMEM185A, TNFRSF14, TOM1L2, TRPT1, TSLIG3C, TSPAN4, TTC3, TUBB3, TUT4, TXLNA, TXNDC17, UBALD2, UBAP2, UBE2C, UBE2G2, UBE2Q1, UBE3C, UBXN7, UFD1, ULK3, UNC13D, UQCC2, UQCRQ, URM1, USP33, UTP11, UTP6, VIPAS39, VIRMA, VPREB3, VPS72, WASHC2C, WDHD1, WDR37, WDR62, XPO7, YBEY, YIF1A, YWHAH, YY1AP1, ZC3H18, ZCCHC17, ZMYM4, ZNF138, ZNF254, ZNF263, ZNF430, ZNF480, ZNF559-ZNF177, ZNF567, ZNF641, ZNF644, ZNF721, ZNG1E, ZPR1, ZSWIM7

Column: 41375_2025_2667_MOESM2_ESM.xlsx-Table_S5-Unnamed_20
Genes (402): ABCD4, ABCG1, ACLY, ACTR10, ADAM10, ADIPOR1, AFMID, AGAP2, AKR1A1, AMBRA1, ANAPC11, ANKRD44, ANXA11, AP1G2, AP2S1, AREL1, ARFGEF2, ARHGAP15, ARHGEF6, ATAD3A, ATF5, ATOSA, ATP5F1C, ATPAF2, ATRX, BACH2, BANF1, BANP, BCLAF1, BCR, BFAR, BOLA2B, BRD4, BRD8, BRI3, BSG, BUD23, C19orf53, C2CD3, CALM3, CAMKK2, CANT1, CAPZA2, CAPZB, CARHSP1, CBFB, CCDC90B, CCM2, CCND3, CCNI, CCNL2, CD151, CD24, CD69, CD99, CDC25B, CDC45, CDCA3, CDKN3, CIAO1, CLECL1, CLTA, CLU, COG7, COP1, COPE, COX7C, CPNE1, CRELD2, CSE1L, CTBP1, CTSK, CTSZ, CUX1, CWC25, CYC1, DCUN1D1, DDA1, DEF8, DGUOK, DHTKD1, DIDO1, DLGAP4, DLST, DNAJB6, DNAJC15, DNAJC7, DNTTIP1, DOCK11, DPYD, DRAM2, DYRK1A, EARS2, EEIG1, EFTUD2, EIF1AD, EIF4B, ELF1, ENTREP3, EOLA2, EXOC7, FAM185A, FAM50A, FCHSD2, FCRL2, FCRL3, FLOT1, FLOT2, FOXM1, FUNDC2, GCH1, GINS1, GLYR1, GMFG, GPHRA, GPNMB, GPSM3, GPX1, GRAMD1A, GTF2H5, HCCS, HDAC7, HM13, HMGA1, HNRNPA1, HNRNPK, HNRNPUL1, HOOK3, ICAM2, IFNGR2, IFT25, IL32, IMPDH1, ING4, INIP, INPP5B, INSIG1, INTS11, INTS15, INTS4, IP6K2, IQCB1, IQSEC1, ITGB1BP1, IZUMO4, KAT2A, KATNA1, KCTD10, KDM4B, KIF3B, KLHDC2, KLHL22, LAMP1, LCOR, LSM12, LTBP3, LUC7L3, MANBAL, MAP4, MARK4, MAZ, MCAM, MCM5, MCRIP1, MCRS1, MDC1, MEA1, MEN1, METTL26, METTL9, MFNG, MIDEAS, MIGA2, MINPP1, MLST8, MOB1A, MORF4L2, MRNIP, MRPL13, MRPL15, MRPL2, MRPS11, MRPS18A, MRPS18B, MS4A1, MS4A4E, MS4A6A, MSH6, MTDH, MX2, NADK, NAGK, NANS, NCF1, NCKIPSD, NDUFA12, NDUFA6, NDUFB10, NDUFB5, NELFA, NFYC, NIPA2, NIPSNAP2, NOB1, NOC2L, NOP56, NPIPB2, NPIPB4, NR2C1, NRDC, NSL1, NTAN1, NUDT2, NUP188, NUP50, NUP54, NUP88, NXF1, ODF2L, OSGEP, OXA1L, P4HA1, PALD1, PANK2, PANK4, PARP11, PARVG, PAXBP1, PAXX, PCBP2, PCGF5, PCIF1, PCSK7, PDAP1, PDCD4, PDIK1L, PDPK1, PFDN2, PFDN5, PFKL, PGGHG, PHF14, PI4KA, PI4KB, PIGP, PITHD1, PITPNM1, PLCG1, PLOD1, PNISR, POGZ, POLE, POLR1H, POLR3E, POP5, PPIB, PPIE, PPIL3, PPP1R14B, PPP1R2, PPP1R37, PPP2R2D, PPP3CC, PPP4C, PPRC1, PQBP1, PRKAG1, PRKCSH, PRMT2, PRMT5, PRMT7, PRR12, PSMB9, PSMC4, PSME3IP1, PSMF1, PSPH, PTEN, PTP4A2, PTPA, PTPN1, PTPN9, PTPRA, PYGB, PYM1, RAC1, RARS2, RASGRF1, RBBP4, RBCK1, RBM26, RBM3, RBM39, RCHY1, RFC1, RGL2, RHBDD2, RNF115, RNGTT, RPAIN, RPL14, RRN3, S100A4, SAT1, SCAF11, SCAMP3, SCAP, SCIMP, SDR39U1, SEC23IP, SEC24C, SECTM1, SERPINF1, SETD3, SETDB2, SFPQ, SIN3A, SIRAL2, SLC25A42, SLC67A1, SLC7A6, SLC9A8, SMARCA4, SMG5, SMIM29, SNAP29, SNF8, SNRPG, SPATA33, SPEN, SPG21, SPHK2, SREBF1, SRRT, SRSF2, SSBP1, SSBP4, STARD3NL, STAT1, STK17A, SUN1, SYNE2, SYNGR2, TATDN1, TEFM, TEX10, TFEB, TFRC, THRAP3, TIMM23, TM9SF4, TMEM176A, TMEM176B, TMEM185A, TNFRSF14, TOM1L2, TRPT1, TSLIG3C, TSPAN4, TTC3, TUT4, TXLNA, TXNDC17, UBALD2, UBAP2, UBE2C, UBE2G2, UBE2Q1, UBE3C, UBXN7, UFD1, ULK3, UNC13D, UQCC2, UQCRQ, URM1, USP33, UTP11, UTP6, VIPAS39, VIRMA, VPREB3, WASHC2C, WDHD1, WDR37, WDR62, XPO7, YBEY, YIF1A, YY1AP1, ZC3H18, ZCCHC17, ZMYM4, ZNF138, ZNF263, ZNF430, ZNF480, ZNF641, ZNF644, ZNG1E, ZPR1, ZSWIM7

Column: 41375_2025_2667_MOESM2_ESM.xlsx-Table_S6-Unnamed_1
Genes (622): A4GALT, AAAS, AAMP, ABCA1, ABCA2, ABCA6, ABCD1, ABCF3, ABHD12, ABITRAM, ABTB2, ACACB, ACKR3, ACSS1, ACTA2, ACTN1, ACVR1B, ADAM12, ADAM28, ADAMTS12, ADCY4, ADGRL1, ADNP2, ADSL, AFDN, AGPAT4, AHRR, ALAS1, ALDH2, ALG10B, AMH, ANAPC4, ANGPTL2, ANKRD11, ANKRD33B, ANKRD35, ANKS1A, ANO6, ANOS1, ANTXR2, APBB2, APC, APOBEC3B, ARAP2, ARHGAP21, ARHGAP31, ARHGEF12, ARID3A, ARID5B, ARL8B, ARMCX1, ARSA, ARSB, ASB7, ASXL2, ATF4, ATG101, ATG14, ATG16L1, ATG2B, ATIC, ATN1, ATXN10, AVEN, AVPI1, B3GNT9, B4GALNT3, BCAS3, BDP1, BHLHE40, BICDL1, BIRC2, BMAL2, BOK, BTBD7, BTBD9, BTNL9, BZW1, C12orf57, C17orf58, C5orf22, CA8, CALCOCO1, CARD6, CARMIL1, CASP10, CASP6, CASP7, CASP9, CAST, CBL, CCDC14, CD109, CD163, CD180, CD200, CD248, CD274, CD276, CD33, CD93, CDC14A, CDC34, CDC42BPA, CDC42BPB, CDC5L, CDC73, CDKN1B, CDYL2, CEMIP2, CENPC, CENPW, CEP135, CEP170, CEP170B, CHCHD7, CHD2, CHST11, CHSY3, CLCN5, CLSTN3, CLTCL1, CMTM7, CNOT6L, COG1, COL4A4, COL8A2, COMMD3, COPZ1, CORO2B, CPEB2, CPEB4, CPLANE2, CPQ, CPXM2, CRACD, CREB3L2, CSF1, CSGALNACT2, CSRP2, CSTA, CTSO, CTTNBP2NL, CZIB, DAB2, DAB2IP, DAPP1, DCLK1, DDR1, DDX27, DDX60, DEF6, DELE1, DENR, DGAT1, DGKD, DLG3, DMXL1, DMXL2, DNAAF9, DNAJB2, DNAJC3, DOCK2, DRC2, DROSHA, DSC2, DST, DSTYK, DTX3, DUSP23, DUSP8, DYNC2I1, EBF4, ECE1, ECM1, EEF1AKMT3, EEIG2, EFL1, EFR3A, EGFR, EGR3, ELK3, ELK4, EMP1, ENGASE, ENO2, ENPP3, ENPP4, ENTPD7, EP400, EPG5, ERBIN, ERCC6L2, ERICH1, EVC, EVC2, EXOC2, F2R, FAM50B, FARP1, FARP2, FAT1, FBXL6, FCHSD1, FIP1L1, FITM2, FLT1, FOXD4L1, FURIN, FUT4, FZD1, FZD8, G3BP1, GAB1, GALC, GALNS, GAPT, GAR1, GCDH, GDF11, GEM, GIGYF2, GJA1, GK5, GLIS2, GLT8D2, GMIP, GMPPA, GNB4, GNPDA2, GOLGA4, GOLGA5, GPATCH2, GPC4, GPD2, GPLD1, GPRIN3, GRAP2, GTSE1, GUCY1A1, GUCY1A2, H2BC5, HABP4, HARS2, HCFC2, HEMK2, HERC3, HEXB, HHIPL1, HIPK2, HIVEP1, HMGB3, HOXA1, HRH1, HRH2, HSD17B8, HSPA12A, HSPA1A, HTRA3, HTT, ID2, IDNK, IFFO2, IFI27L2, IFIH1, IGFBP6, IGIP, IL23A, ILDR2, INF2, INKA1, INO80D, INTS9, IPCEF1, IQGAP2, IRF4, ISCU, ISOC1, ISY1, ITGA2, ITGA5, ITGAV, ITK, ITM2C, ITPRIP, JMY, KDM7A, KIDINS220, KIF13B, KIF16B, KIF21A, KIF21B, KIF26B, KIFC3, KLF4, KLF9, KLHL15, KLHL2, KRAS, LAMP3, LDB2, LDLRAD4, LENG1, LGI2, LIFR, LNPEP, LNX1, LONRF1, LONRF3, LPAR2, LRFN3, LRRC15, LRRC45, LSAMP, LTBP2, LY75, MAML3, MAP3K1, MAP3K12, MAP3K8, MBTPS1, MEAK7, METTL1, METTL14, METTL25, MEX3C, MICB, MICOS10, MIEF1, MIXL1, MLEC, MMP2, MMP24OS, MOCS1, MOCS2, MRPL2, MRPL55, MTO1, MVB12B, MVK, MYO1B, N4BP2, NAPB, NBEAL1, NCAPH2, NCDN, NCKAP1L, NCOA6, NDST1, NDUFB3, NDUFS4, NECTIN1, NEDD4L, NFE2L3, NFIX, NFKB1, NFYA, NHS, NICOL1, NIPBL, NOC4L, NOX4, NR4A1, NR4A3, NRL, NSD1, NUAK2, NUDT9, NUP133, NUP50, OAS2, OAS3, OPLAH, OSBPL1A, OTUD1, OTUD4, OXER1, OXSM, OXSR1, P2RY12, PABPC4, PALLD, PAPSS1, PAQR8, PARD6G, PCDHGA1, PCDHGA7, PCMTD1, PCYT2, PDE1B, PDE3B, PDE8B, PDLIM1, PDZRN3, PGBD2, PICK1, PIEZO1, PIGQ, PIK3C2B, PIK3CB, PIK3R1, PIK3R4, PIKFYVE, PIP4K2C, PIP5K1B, PJA1, PKD2, PKIG, PLA2G12A, PLBD2, PLCD1, PLEKHA8, PLSCR1, PLTP, PLXNA1, POLK, PPFIBP1, PPIA, PPP1R15B, PPP1R7, PPWD1, PRDM1, PREB, PRKAG2, PROS1, PRR13, PRR16, PRRC1, PSMD5, PTGR3, PTGS1, PTPN11, PTPRE, PTPRM, PTPRN2, PTPRO, PYURF, QPCT, QSOX1, RAB11FIP2, RAB18, RAB29, RAB9B, RABGEF1, RABL3, RASGEF1A, RASGRP1, RBM15, RERG, REST, RETREG2, RFC5, RGS12, RIMOC1, RIN2, RIPK1, RMND5B, RNF144A, RNF150, ROBO1, ROGDI, RPL26, RPS6KA2, RTKN, RTN1, SAMD15, SAMM50, SANBR, SC5D, SCFD2, SCRN2, SDC2, SDC4, SEC23A, SEC24B, SEC24D, SEMA4D, SEMA5A, SERINC3, SERPINB8, SGCB, SGO2, SGPP2, SH3BP5L, SH3RF1, SIDT1, SIGLEC15, SKIC2, SLC17A5, SLC1A1, SLC1A3, SLC25A30, SLC26A11, SLC26A2, SLC29A3, SLC2A13, SLC35C1, SLC35G1, SLC37A2, SLC39A7, SLC41A3, SLC45A3, SLC45A4, SLC66A3, SLCO2A1, SMAD7, SMARCA1, SMARCA5, SMARCAD1, SMARCAL1, SMDT1, SNAI2, SNRNP48, SNX18, SNX33, SORCS2, SPATA20, SPATA2L, SPIN1, SPINT1, SRF, STARD5, STK38L, SULF2, SURF1, SVIP, TAB2, TADA2B, TAMALIN, TASL, TBC1D22B, TBCEL, TBX2, TEAD1, TEDC1, TET2, TFDP2, TGFBI, TGFBR2, TGM2, THNSL1, THSD1, TJAP1, TLNRD1, TLR2, TLR5, TM2D2, TMEM163, TMEM164, TMEM184C, TMEM222, TMEM255A, TMEM64, TNFAIP3, TNRC6B, TP53BP2, TPP2, TPPP3, TRIB1, TRIM2, TRIO, TRIP10, TRMT1L, TRMT44, TRMU, TRPS1, TSC22D2, TSPAN5, TSSK6, TTC23, TTLL4, TUBB, TWF1, TXNDC16, UBE3B, UBOX5, UBXN2B, ULK1, UNC5B, URB2, USP46, UTRN, VANGL1, VCAN, VWA3B, WDFY3, WDR25, WDR35, WDR48, WDR7, WDR89, WFS1, WHAMM, XPNPEP3, YAP1, YTHDC2, ZBTB10, ZBTB43, ZCCHC14, ZDBF2, ZDHHC1, ZFAND2A, ZFAND3, ZFYVE16, ZMAT2, ZMYND11, ZNF236, ZNF354C, ZNF407, ZNF516, ZNF576, ZNF597, ZNF619, ZNF621, ZNF687, ZNF696, ZNF710, ZNF740, ZNF775, ZNF805, ZNF830, ZXDC

Column: 41375_2025_2667_MOESM2_ESM.xlsx-Table_S7-Unnamed_4
Genes (1878): AACS, AARS1, AARS2, AARSD1, AASDHPPT, ABCA1, ABCA7, ABCB7, ABCC5, ABCD3, ABCF1, ABCG1, ABHD14B, ABHD17C, ABHD3, ABR, ACACA, ACAD10, ACBD6, ACER3, ACIN1, ACO2, ACOT2, ACOX3, ACSF3, ACSL5, ACSS1, ACTN4, ACTR1B, ACTR5, ACTR8, ACYP2, ADCY3, ADK, ADNP, AFDN, AFF1, AFF2, AFG2A, AGAP3, AGAP6, AGBL5, AGK, AGO2, AGO3, AGO4, AGTPBP1, AHCTF1, AHCYL1, AK6, AKAP10, AKAP13, AKAP9, AKNA, AKR7A2, ALDH16A1, ALOX5, ALOX5AP, AMBRA1, ANAPC11, ANAPC2, ANAPC4, ANAPC7, ANKFY1, ANKHD1, ANKIB1, ANKLE2, ANKMY1, ANKRD12, ANKRD28, ANKRD44, ANKRD46, ANKRD52, ANO8, ANTKMT, AP1B1, AP1G2, AP2A2, AP4B1, AP4M1, AP5Z1, APAF1, APBB2, APEH, APEX2, APH1B, API5, APOO, APRT, APTX, ARAP1, ARB2A, ARFGAP3, ARFIP2, ARHGAP15, ARHGAP25, ARHGAP33, ARHGAP45, ARHGEF7, ARIH2, ARMC5, ARPP19, ASCC1, ASCC3, ASPH, ASPSCR1, ASXL1, ASXL2, ATAD3B, ATAT1, ATE1, ATF7, ATG13, ATG2A, ATG2B, ATG4B, ATG9A, ATM, ATP11A, ATP11B, ATP11C, ATP13A1, ATP2A3, ATP2B4, ATP5MC2, ATP5MJ, ATP6V1H, ATP8A1, ATP9B, ATXN1L, ATXN2, ATXN3, ATXN7L2, AUH, AUTS2, AVEN, B4GALT7, BABAM2, BACH1, BAG6, BANK1, BANP, BAZ1A, BAZ1B, BBC3, BCAS4, BCL11A, BCL2A1, BCL2L1, BCL2L13, BCL7C, BCR, BDH1, BDH2, BEND3, BICD1, BICD2, BICRAL, BIN3, BLK, BLM, BLNK, BLTP1, BLTP2, BLTP3A, BLTP3B, BPHL, BRAF, BRAP, BRAT1, BRCA2, BRD7, BRD9, BROX, BRPF1, BRPF3, BRWD1, BRWD3, BTBD2, BTN2A1, BUB1, C1orf159, C21orf58, C2CD3, C2CD5, C2orf76, C4orf33, C5AR1, C5orf22, CAAP1, CABIN1, CAD, CADM1, CADPS, CALCOCO2, CAMK2G, CAMKMT, CAMTA2, CANT1, CAPN10, CAPN7, CAPRIN2, CARD8, CARMIL1, CARS2, CASD1, CASK, CASP2, CASP3, CASP8, CASP8AP2, CASP9, CBFA2T2, CBFA2T3, CBX7, CC2D1A, CC2D1B, CCAR2, CCDC127, CCDC138, CCDC14, CCDC171, CCDC18, CCDC57, CCDC6, CCDC88A, CCDC88B, CCDC91, CCDC93, CCM2, CCNB1IP1, CCNDBP1, CCNF, CCNQ, CCNT1, CCT2, CD36, CD44, CD55, CD70, CD83, CDC23, CDC25A, CDC40, CDC42SE2, CDC6, CDCA4, CDIN1, CDK14, CDK16, CDK5RAP2, CDKN1A, CDYL, CELSR1, CELSR3, CENPI, CENPM, CENPP, CENPV, CEP104, CEP120, CEP152, CEP164, CEP192, CEP295, CEP350, CEP55, CEP57, CEP72, CEPT1, CERS4, CERS5, CERT1, CFAP20, CFAP251, CFAP418, CFDP1, CHAF1A, CHAF1B, CHCHD5, CHD4, CHD7, CHD8, CHEK1, CHIC2, CHID1, CHKA, CHORDC1, CHSY1, CHTF18, CHUK, CHURC1, CIC, CIITA, CIPC, CKAP2, CKAP5, CKLF, CLDND1, CLEC16A, CLIP4, CLN3, CLPB, CLSTN3, CMIP, CMTR1, CNEP1R1, CNKSR2, CNOT10, CNOT11, CNOT12, CNPY4, CNR1, CNST, CNTLN, CNTRL, COA8, COCH, COG5, COG8, COL6A3, COMMD4, COMT, COP1, COPA, COPS7A, COPS7B, COPS8, COQ2, COQ4, COX11, CPM, CPNE5, CPSF7, CR1, CRACR2A, CREB1, CREB3L2, CREB3L4, CREM, CRIM1, CROCC, CRYZL1, CSNK1A1, CSNK1D, CSNK2A2, CSPP1, CTC1, CTCF, CTNND1, CTNS, CTR9, CTSL, CUL9, CXXC1, CYB561A3, CYB561D2, CYB5R5, CYBC1, CYP2R1, CYREN, CYTH1, DAG1, DCAF11, DCAF15, DCAF16, DCAF4, DCAF8, DCTN1, DCUN1D4, DDHD1, DDX10, DDX11, DDX18, DDX31, DDX39B, DDX3Y, DDX47, DDX49, DDX51, DDX52, DEAF1, DEGS2, DENND1A, DENND3, DERA, DERL1, DESI1, DESI2, DGCR6L, DGKQ, DHRS4L2, DHRS7, DHX29, DHX30, DHX35, DHX37, DHX38, DHX40, DHX57, DIABLO, DIAPH2, DIAPH3, DICER1, DIDO1, DIP2A, DIP2B, DIP2C, DIS3L, DLGAP5, DLST, DMPK, DMTF1, DMXL1, DNAAF5, DNAJC11, DNAJC8, DNASE1, DNMBP, DNMT1, DOCK10, DOCK11, DOCK6, DOCK8, DOCK9, DOHH, DOP1A, DOP1B, DPAGT1, DPM1, DPP9, DRAM2, DROSHA, DTD1, DTNB, DTWD1, DTX1, DTX3, DUS1L, DUS2, DUSP18, DUT, DVL3, DYNC1I2, E2F7, E2F8, EBF1, EBPL, ECE1, ECHDC1, ECSIT, EDC4, EDRF1, EED, EEF1D, EEF2K, EEIG1, EFCAB13, EFL1, EFR3A, EHBP1, EHMT1, EHMT2, EIF2B5, EIF3A, EIF3I, EIF4A3, EIF4ENIF1, EIF4G1, EIPR1, ELF1, ELK4, ELL2, ELMO1, ELMO2, ELMOD2, ELMOD3, ELOVL1, ELOVL6, EMC1, EML6, ENO3, ENOSF1, EOGT, EP400, EPC2, EPG5, EPM2A, EPS15, ERAP1, ERAP2, ERCC8, ERGIC3, ERI3, ERICH1, ERLEC1, ERP29, ERVK3-1, ESPL1, ESR2, ETAA1, ETFDH, ETV6, EVC, EVC2, EXO1, EXOC2, EXOC4, EXOC6, EXOSC10, EXOSC2, EXOSC8, EYA3, EZH2, FAAP100, FADS3, FAM111A, FAM135A, FAM167A, FAM185A, FAM193A, FAM204A, FAM3B, FAM53B, FANCA, FANCG, FARS2, FARSA, FAS, FASN, FASTKD1, FASTKD4, FBLN2, FBRS, FBXO10, FBXO21, FBXO38, FBXO7, FBXO9, FBXW7, FCF1, FCHSD1, FCRL1, FCRL5, FEM1C, FGGY, FHIP2B, FHOD3, FIGNL1, FIS1, FKBP5, FKBP7, FLII, FLNA, FLNB, FLOT1, FLYWCH2, FMNL1, FMO4, FMR1, FNDC3A, FNIP1, FNTB, FOXP1, FOXP4, FRMPD3, FUBP1, FUNDC2, FUT8, FZR1, G6PD, GAA, GABPB2, GABRB2, GALNS, GALNT14, GALNT6, GAPVD1, GAR1, GAREM1, GBA1, GBF1, GCAT, GCC2, GCDH, GCN1, GCNT2, GEMIN7, GEN1, GET1, GFER, GFM1, GFM2, GFOD1, GGA2, GGA3, GGCX, GGNBP2, GIGYF2, GINS2, GKAP1, GLIPR1, GLOD4, GLS, GLT8D1, GLYCTK, GMCL1, GMDS, GMPPB, GNA13, GNAZ, GNG7, GNL3L, GNPAT, GNPNAT1, GOLGA6L9, GOLPH3L, GOPC, GPAM, GPATCH2, GPCPD1, GPHRA, GPN1, GPR137, GPR180, GRIK3, GRK2, GSDMB, GSDME, GSTO2, GSTZ1, GTF2E2, GTF2H1, GTF2H2, GTF2IRD1, GTF3C1, GTF3C3, GTF3C4, GTPBP1, GUF1, HACL2, HCFC1, HDAC5, HDAC9, HDHD5, HEATR1, HECTD1, HECTD4, HELLS, HENMT1, HERC1, HERC2, HERC4, HGS, HINFP, HIP1R, HIRA, HIVEP1, HIVEP3, HK2, HLA-DOA, HLTF, HMBOX1, HMBS, HMG20A, HMG20B, HMGCL, HMGCR, HMGXB3, HMGXB4, HNRNPF, HNRNPH3, HNRNPK, HNRNPM, HOMEZ, HPCAL1, HRK, HSD17B4, HSF1, HTT, HYCC1, HYOU1, IAH1, ICA1L, ICAM3, IDE, IDH3B, IDI1, IFIH1, IFITM2, IFT122, IFT27, IFT57, IFT80, IGF2BP1, IGF2BP3, IGF2R, IK, IKBKB, IKZF1, IKZF2, IL16, IL4R, ILKAP, IMMP1L, IMPDH1, INF2, ING1, ING3, INO80, INO80B, INO80E, INPP5D, INTS1, INTS14, INTS15, INTS2, INTS3, INTS7, INTS9, IPO4, IPO9, IQCK, IQSEC1, IRF4, IRF8, IRS1, ITGB3BP, ITGB7, ITPR1, ITPR2, ITPR3, JADE1, JAK1, JARID2, JMJD1C, KANK1, KANSL2, KAT2A, KCNAB2, KCNK6, KCNN3, KCNQ5, KCP, KCTD9, KDM2B, KDM4A, KDM4C, KDM5A, KDM5C, KDM6A, KHDC1, KHNYN, KIAA0586, KIAA1549L, KIAA1958, KIF13B, KIF14, KIF15, KIF18B, KIF20A, KIF22, KLF12, KLHDC10, KLHL2, KLHL24, KLHL6, KMT2A, KMT2D, KNL1, KPNA3, KPNA4, KPNB1, KRABD3, KRIT1, KYAT1, KYNU, L3MBTL1, L3MBTL2, LAMTOR5, LARGE1, LARP7, LARS1, LARS2, LASP1, LCOR, LCORL, LDAF1, LEMD3, LHFPL2, LHPP, LILRA2, LILRB2, LIMK2, LIMS1, LIN7C, LIN9, LLGL1, LMAN1, LMAN2, LMBR1, LMF1, LMF2, LNPEP, LPIN1, LPP, LRBA, LRCH1, LRCH3, LRP1, LRP8, LRPPRC, LRRC8A, LRRFIP1, LRRFIP2, LSM11, LSM14B, LSM2, LSM8, LTB4R, LTN1, LUC7L2, LUC7L3, LYRM4, M6PR, MACF1, MADD, MAEA, MAF1, MAJIN, MAN1A1, MAN2B2, MAN2C1, MAP2K4, MAP2K6, MAP3K1, MAP4, MAP4K1, MAP4K5, MAPK12, MAPK14, MAPRE1, MAST2, MAST3, MAX, MBD4, MBTPS1, MCAT, MCM2, MCM4, MCM9, MCOLN2, MCTP2, MCUR1, MDC1, MDM4, MDN1, MED1, MED12, MED13, MED13L, MED22, MED23, MEF2A, MEGF8, METTL13, METTL22, METTL25, METTL25B, METTL8, MFGE8, MFN2, MFNG, MFSD6, MFSD8, MGA, MGAT3, MGAT4B, MIA3, MIB1, MICOS10, MICU1, MICU2, MINDY3, MINK1, MKLN1, MKNK1, MKRN2, MLXIP, MMAB, MMD, MMS19, MMS22L, MOB3A, MOGS, MON1B, MORC2, MORF4L1, MPDU1, MPHOSPH6, MPPE1, MRE11, MRI1, MRM2, MRPL11, MRPL19, MRPL3, MRPL32, MRPL38, MRPL48, MRPL9, MRPS2, MRTFA, MRTO4, MS4A6A, MSANTD2, MSANTD3-TMEFF1, MSH3, MSH6, MSI2, MSTO1, MTA1, MTCP1, MTFMT, MTFR1, MTIF2, MTMR1, MTMR12, MTMR2, MTMR6, MTOR, MTRES1, MTRF1, MTRFR, MX1, MX2, MXD4, MYBPC2, MYCBP2, MYD88, MYL12A, MYL6B, MYO15B, MYO18A, MYO1C, MYO5A, MYO9A, MYO9B, NAA15, NAA16, NAA25, NADK, NADK2, NAF1, NAPG, NAPRT, NARS1, NARS2, NASP, NBAS, NBEA, NBEAL2, NBPF10, NBPF3, NBPF9, NCAPD3, NCAPG2, NCAPH2, NCBP1, NCF1, NCK1, NCOA7, NCOR2, NCSTN, NDUFA3, NDUFB1, NDUFB2, NDUFV2, NEDD9, NEIL1, NEK3, NEK4, NEMP1, NEMP2, NFATC1, NFATC2, NFKB1, NFKBIL1, NFRKB, NFXL1, NFYA, NFYC, NGDN, NIP7, NIPAL3, NIPBL, NIPSNAP2, NKAPD1, NLE1, NLRC5, NME6, NME7, NMRAL1, NOL10, NOL6, NOMO2, NOP53, NOP58, NOP9, NOTCH1, NOTCH2, NPC1, NPIPB5, NPRL3, NR2C1, NR2C2AP, NR3C1, NRAS, NRBF2, NREP, NRF1, NSD1, NSD3, NSMCE4A, NT5C3A, NUB1, NUBP2, NUBPL, NUDC, NUDT7, NUF2, NUP107, NUP133, NUP155, NUP205, NUP214, NUP42, NUP50, NUP58, NUP85, NUP88, NXF1, OARD1, OGA, OGFR, OPA1, OPN3, ORAI2, OSBP, OSBPL8, OSGEP, OTULIN, P2RX5, P2RY8, P3H1, PABIR2, PAK2, PAK4, PALD1, PALS1, PAN2, PANK2, PANK4, PAPSS1, PAQR3, PARG, PARL, PARN, PARP2, PARP4, PARPBP, PAXBP1, PBLD, PBX3, PCDH9, PCDHGC3, PCED1B, PCF11, PCGF1, PCID2, PCIF1, PCK1, PCM1, PCMTD1, PCNT, PCNX2, PDCD10, PDCD11, PDCD4, PDE4A, PDE4DIP, PDE7A, PDHA1, PDHX, PDIK1L, PDLIM5, PELI1, PER1, PEX10, PFAS, PFKFB2, PFKFB3, PFKL, PFKP, PGAP6, PGM2, PHC2, PHF1, PHF12, PHF14, PHF19, PHF20L1, PHF3, PHIP, PHKA2, PHKB, PHLPP1, PHRF1, PHTF2, PHYKPL, PI4KA, PIAS1, PIAS3, PIDD1, PIGG, PIGH, PIGX, PIH1D1, PIK3AP1, PIK3C2B, PIK3CD, PIK3CG, PIK3R2, PIK3R4, PIKFYVE, PIM2, PINX1, PIP5K1A, PIP5K1B, PIP5K1C, PISD, PITPNC1, PITPNM1, PITPNM2, PITRM1, PJA2, PKD1, PKIA, PLA2G15, PLA2G6, PLCB1, PLCG1, PLEKHG2, PLEKHM2, PM20D2, PMM2, PNISR, PNPLA6, POC1A, POC1B, POC5, POLE, POLG, POLR1C, POLR1E, POLR2F, POLR2J3, POLR3D, POLR3E, POM121, POMGNT1, POSTN, POU2F1, PPARD, PPARGC1B, PPAT, PPFIA1, PPIF, PPIL3, PPIL4, PPIP5K2, PPM1A, PPM1K, PPME1, PPOX, PPP1R12B, PPP1R16A, PPP1R37, PPP1R7, PPP2R2A, PPP2R2D, PPP2R5C, PPP2R5E, PPP3CC, PPP6R2, PPRC1, PPTC7, PQBP1, PRC1, PRDM10, PRDM15, PRDM2, PRDX6, PRELID3A, PREX1, PRIM1, PRIM2, PRKACB, PRKCA, PRKCD, PRKCE, PRMT3, PRMT7, PRMT9, PRPF19, PRPF39, PRPF40B, PRPSAP2, PRR3, PRRC2A, PRRC2B, PSMD1, PSMD14, PSME3IP1, PSMG2, PSPC1, PSTPIP1, PTAR1, PTBP1, PTCD2, PTCD3, PTGES3, PTK2, PTK2B, PTPA, PTPN11, PTPN18, PTPN23, PTPN4, PTPN7, PTPRC, PTPRG, PTS, PUDP, PUM1, PUM2, PYCR1, PYHIN1, PYM1, QSOX2, QTRT1, R3HDM1, R3HDM2, RAB14, RAB21, RAB28, RAB3GAP1, RAB5B, RAB5C, RAB5IF, RABEP1, RABGAP1, RABGAP1L, RABL2A, RABL3, RAD18, RAD51, RAD51AP1, RAD51C, RAD54L2, RAD9A, RAI1, RALA, RALGAPA1, RALGAPB, RALGPS1, RANGAP1, RAP1GAP2, RAPGEF5, RAPGEF6, RARS2, RASGRP1, RAVER1, RBBP5, RBBP8, RBIS, RBM10, RBM19, RBM23, RBM33, RBM4, RBM41, RBM5, RBMX, RBSN, RCBTB1, RCC1, RCOR3, RELB, RELCH, RELT, REPIN1, REPS1, RERE, RETSAT, REXO5, RFC1, RFC3, RFC5, RFT1, RFTN1, RFX3, RFX7, RGCC, RGL2, RGS13, RGS14, RGS19, RHBDD1, RHBDF2, RHOH, RIC1, RIF1, RIMOC1, RINT1, RIPOR2, RITA1, RLIM, RMI1, RMI2, RNASEH2B, RNF10, RNF103, RNF123, RNF135, RNF145, RNF168, RNF20, RNF213, RNF34, RNF38, RNF41, RNFT2, RNGTT, ROCK2, RPL7L1, RPRD2, RPS6KB1, RPS6KC1, RRM1, RRN3, RRP8, RSBN1L, RTCA, RTEL1, RTN3, RTTN, RUBCN, RUNX1, RYBP, S100PBP, S100Z, SAAL1, SACM1L, SAE1, SAP30BP, SAPCD2, SARDH, SARNP, SART3, SASS6, SAT2, SATB1, SAYSD1, SBF1, SBNO2, SCAF11, SCAF8, SCAMP2, SCAP, SCFD1, SCNM1, SCO2, SCOC, SCP2, SCRIB, SCYL2, SDAD1, SDHAF3, SDR39U1, SEC16A, SEC22B, SEC22C, SEC23A, SEC24C, SEC24D, SEC31B, SELENOT, SEMA4D, SENP1, SENP6, SENP7, SERINC2, SERINC5, SETD5, SETDB1, SETDB2, SETX, SFI1, SFMBT2, SFXN2, SGSM2, SGTB, SH2B1, SH2B2, SH3BP2, SH3BP5L, SH3GLB2, SH3TC1, SHARPIN, SHC1, SHCBP1, SHISAL2A, SHLD1, SHMT1, SHQ1, SIDT2, SIK2, SIK3, SIN3A, SINHCAF, SIPA1L3, SIRT1, SIRT5, SKAP2, SKIC2, SLC10A7, SLC12A2, SLC12A4, SLC12A6, SLC15A3, SLC16A7, SLC18B1, SLC19A2, SLC20A1, SLC22A23, SLC25A10, SLC25A28, SLC25A32, SLC25A51, SLC29A1, SLC2A11, SLC30A5, SLC30A7, SLC30A9, SLC33A2, SLC35D1, SLC35D4, SLC35F5, SLC35H1, SLC38A2, SLC39A1, SLC41A1, SLC43A1, SLC43A2, SLC46A1, SLC4A7, SLC66A2, SLC71A2, SLC9A9, SLCO4A1, SLMAP, SMARCC2, SMARCD1, SMC1A, SMC2, SMCHD1, SMG7, SMIM14, SMTN, SMU1, SMYD3, SNIP1, SNRK, SNRNP200, SNRNP48, SNTA1, SNX13, SNX17, SOAT1, SOD2, SON, SORL1, SP140L, SP3, SPAG5, SPATS2, SPCS1, SPECC1L, SPEN, SPG11, SPG21, SPIDR, SPIN1, SPN, SPNS1, SPOP, SPPL2B, SPRED2, SPTAN1, SRD5A1, SRGAP2, SRPK2, SRRD, SRRM1, SRRM2, SRRT, SRSF1, SRSF10, SRSF6, SRSF7, SS18L1, SSBP2, SSBP4, SSH2, SSR4, SSX2IP, ST20-MTHFS, ST3GAL4, STAT2, STAU1, STAU2, STIL, STK10, STK16, STK17B, STK4, STRIP1, STRN, STRN3, STRN4, STT3A, STT3B, STX16, STX18, STXBP3, SUB1, SUCLA2, SUCLG2, SUCO, SUDS3, SUFU, SUGT1, SULT1A1, SUN1, SUPT16H, SUSD1, SUSD6, SYK, SYNE1, SYNE2, SYNE3, SYNGAP1, SYNRG, SYT11, SYVN1, SZT2, TACC3, TADA2A, TAF11, TAF13, TAF1A, TAF1C, TAF4, TAF5L, TAF6, TAF8, TAF9B, TAMM41, TAOK1, TAOK3, TAPT1, TASOR2, TBC1D13, TBC1D31, TBC1D7, TBC1D9B, TBCD, TBCK, TBL1X, TCERG1, TCF12, TCF25, TCIRG1, TCP11L2, TCTN2, TECPR1, TEDC1, TELO2, TEP1, TFB2M, TFEB, TFR2, TFRC, THADA, THEMIS2, THOC2, THOC3, THUMPD3, TIAL1, TIAM1, TIMM10, TIMM23, TIMM23B, TIMM44, TINF2, TIPARP, TLE4, TLN1, TLR10, TM9SF1, TM9SF2, TM9SF4, TMBIM6, TMC8, TMCO4, TMCO6, TMED3, TMED8, TMEM106C, TMEM11, TMEM123, TMEM131, TMEM154, TMEM160, TMEM248, TMEM25, TMEM259, TMEM267, TMEM268, TMEM38A, TMEM38B, TMEM39A, TMEM39B, TMEM62, TMEM63A, TMEM63B, TMEM80, TMEM87B, TMTC4, TMUB1, TNFAIP8, TNFRSF13B, TNKS, TNKS2, TNPO1, TNPO3, TNRC6B, TOMM34, TOMM40L, TONSL, TOP2B, TOR1AIP2, TP53BP1, TPCN2, TPP2, TPR, TPRA1, TPRKB, TRA2A, TRAF4, TRAF7, TRAIP, TRAK1, TRAK2, TRANK1, TRAPPC10, TRAPPC11, TRIM25, TRIM26, TRIM27, TRIM35, TRIM8, TRIOBP, TRMT13, TROAP, TRPC4AP, TRPM2, TRPS1, TRPT1, TSC22D2, TSEN15, TSNARE1, TSPAN33, TSR1, TSTD1, TTBK2, TTC21B, TTC31, TTC39C, TTF2, TTI1, TTK, TTLL3, TTLL5, TTN, TUBGCP3, TUG1, TULP4, TXNDC16, TXNL1, TXNRD2, TYK2, TYW3, TZMP1, U2AF1L4, UBA1, UBA6, UBAC1, UBAC2, UBAP2, UBAP2L, UBE2G2, UBE2L3, UBE2W, UBE3B, UBE4B, UBQLN4, UBR2, UBR3, UBR4, UBR5, UBTF, UCHL5, UFL1, UFM1, UGGT1, UIMC1, ULK1, ULK3, ULK4, UMAD1, UNC45A, UNC50, UQCC2, UQCRC1, URGCP, UROS, USP10, USP13, USP14, USP15, USP21, USP28, USP30, USP36, USP37, USP40, USP45, USP47, USP5, USP6NL, USP9X, USP9Y, UTP11, UTP18, UTP6, UTY, UVSSA, VAC14, VAMP4, VAV2, VEZT, VILL, VIRMA, VPS13B, VPS35L, VPS41, VWA8, WAC, WASHC2C, WASHC5, WBP4, WDFY2, WDR17, WDR27, WDR33, WDR36, WDR37, WDR46, WDR48, WDR59, WDR62, WDR74, WDR75, WDR76, WFS1, WNT10A, WRAP73, WTAP, XAB2, XIAP, XKR6, XPO1, XRCC4, XRN1, YARS1, YARS2, YEATS2, YEATS4, YIPF1, YIPF2, YTHDC2, YWHAG, ZBTB17, ZBTB20, ZBTB25, ZBTB38, ZC3H18, ZC3H4, ZC3H7B, ZCCHC4, ZCCHC7, ZDHHC14, ZDHHC16, ZDHHC20, ZFAND3, ZFAND4, ZFP64, ZFX, ZFYVE1, ZFYVE26, ZMPSTE24, ZMYM2, ZMYM4, ZNF101, ZNF142, ZNF143, ZNF146, ZNF182, ZNF195, ZNF232, ZNF236, ZNF239, ZNF26, ZNF274, ZNF275, ZNF326, ZNF33A, ZNF346, ZNF37A, ZNF383, ZNF384, ZNF385B, ZNF407, ZNF43, ZNF431, ZNF48, ZNF512, ZNF561, ZNF569, ZNF608, ZNF638, ZNF655, ZNF664, ZNF706, ZNF710, ZNF713, ZNF718, ZNF724, ZNF738, ZNF75A, ZNF814, ZNF83, ZRANB3, ZSCAN20, ZSCAN29, ZXDC
